Paper: PMC3879984
Source: Rummagene, which extracts columns of genes from supplementary tables. Genes are given as human symbols even where the study used another organism, and not in the table's order.

Column: evt198.nxml--Gene
Caption: (Fay and Wu 2005; Zeng et al. 2006), and HKA (Hudson et al. 1987) (**table 2**)  Summary Statistics for All the WFDC GenesWFDC5WFDC12PI3SEMG1SEMG2SLPIWFDC2SPINT3WFDC6EPPINWFDC8WFDC9/10AWFDC11WFDC10B/13SPINT4WFDC3WFDC9 10AWFDC10B
Genes (15): EPPIN, PI3, SEMG1, SEMG2, SLPI, SPINT3, SPINT4, WFDC10B, WFDC11, WFDC12, WFDC2, WFDC3, WFDC5, WFDC6, WFDC8
